Source: Rummagene, which extracts columns of genes from supplementary tables. Genes are given as human symbols even where the study used another organism, and not in the table's order.

Genes (9): TNFRSF1A CRP CXCL10 HMGA2 IL5 ICAM1 IL6 IL6R IFNG
Column: jiae318_supplementary_data.docx-3-Plasma_marker_abbreviation

Paper: PMC12308661
